Paper: PMC9229595
Source: Rummagene, which extracts columns of genes from supplementary tables. Genes are given as human symbols even where the study used another organism, and not in the table's order.

Column: Table_2.xlsx-IL-10_subset_VIII-Unnamed_13
Caption: all identified peaks, with the division of particular pie chart compartments, is attached in **Table S2 in Supplementary Material**  The list of all identified peaks within H3K4me3 in non-, LPS, TNF-α, or IL-10-stimulated neutrophils; neutrophils isolated from healthy volunteers, sepsis, NMOSD, and periodontitis patients. All peaks were divided into logical subsets specific for non-, LPS, TNF-α, or IL-10-stimulated (in vitro model) or HC, sepsis, NMOSD, and periodontitis patients  Click here for additional data file
Genes (163): AACS ADAMTS7 ADCK1 ALDH3A2 ALOX5AP AMDHD1 AMDHD2 ANKRD36 AOX1 APH1B ASAP3 ASPH ATF2 ATG13 ATP5F1E ATP8B2 AUNIP BAG3 BAHCC1 BCAP31 C12orf75 C18orf54 C20orf204 C2CD3 C5orf34 CABYR CAMTA1 CBX6 CCDC43 CDC42BPB CEACAM5 CETN3 CFAP418 CHTF18 CLN5 CLOCK CNPY2 COBLL1 COPG1 COPS9 COQ9 CPQ CSTF2T DDHD1 DFFA DGCR6L DISP2 DNAJB14 DNAJC19 DPH3 DSE DUSP18 E2F1 ECHDC1 ELAVL1 ENDOG EOLA2 ERG FBP1 FOXK1 FOXN3 GCC2 GFI1 GSK3A GSTO2 GTF2H4 HCCS HOOK2 HSPA1B HYAL3 ID3 IDH3B IFITM3 IFRD1 IL10RA ITGB2 KRAS LCN12 LIPT1 MAPKBP1 MCM5 METRN MGST3 MORN3 MRPL41 MSL1 MYO5A NDUFS8 NEK9 NSMCE3 NSRP1 OR10P1 OSBPL9 PEX16 PHTF1 PIK3CD PLXNA3 POLB POLM PTPN4 RABL6 RBSN RCBTB1 RHOB RNF38 RP9 SCAF11 SGPP1 SHISA5 SIRT6 SLC39A6 SMIM12 SMOX SNTA1 SP100 SPART SPG21 SSNA1 SSR3 STARD4 STEAP3 SUZ12 SVIP SYPL1 TBC1D13 TCF24 TEAD1 TECPR2 TFIP11 THADA THTPA TIMM8A TK1 TMEM141 TMEM143 TMEM273 TNRC6C TRIM45 TRMT112 USE1 UTP20 WDFY3 WDR5 WDR83 WDSUB1 WWC3 WWOX XPO1 YAE1 ZFP82 ZNF121 ZNF263 ZNF384 ZNF426 ZNF451 ZNF471 ZNF555 ZNF558 ZNF565 ZNF581 ZNF691 ZNF799 ZNF816

Column: Table_2.xlsx-IL-10_subset_VIII-Unnamed_14
Genes (220): AACS ADAMTS7 ADCK1 ALDH3A2 ALOX5AP AMDHD1 AMDHD2 ANKRD36 AOX1 AP1S1 APH1B ARAP1 ASAP3 ASCL2 ASNSD1 ASPH ATF1 ATF2 ATG13 ATG16L1 ATP5F1E ATP8B2 AUNIP BAG3 BAHCC1 BAZ2A BCAP31 C12orf75 C18orf54 C20orf204 C2CD3 C5orf34 CABYR CAMTA1 CASZ1 CBX6 CCDC43 CDC42BPB CDH23 CEACAM5 CETN3 CFAP418 CHLSN CHTF18 CLN5 CLOCK CNIH4 CNPY2 COBLL1 COPG1 COPS9 COQ9 CPQ CRLF3 CSTF2T DDHD1 DDX52 DFFA DGCR6L DISP2 DNAJB14 DNAJC19 DPH3 DSE DUSP18 E2F1 ECHDC1 ELAVL1 ENDOG EOLA2 ERG ERGIC1 FAM107B FBP1 FOXK1 FOXN3 GCC2 GFI1 GLO1 GSK3A GSTO2 GTF2H4 GTPBP1 HACL2 HASPIN HCCS HOOK2 HSPA1B HYAL3 ID3 IDH3B IFITM3 IFRD1 IL10RA IL13RA1 ITGB2 JADE3 KATNBL1 KLF16 KRAS LANCL1 LCN12 LIPT1 MAP3K7CL MAPKAPK2 MAPKBP1 MCM5 MEIG1 METRN MGST3 MORN3 MRPL41 MSL1 MYO5A NAPA NCOR2 NDUFS8 NEK9 NSMCE3 NSRP1 OR10P1 OSBPL9 PCMT1 PDS5A PEX16 PGS1 PHTF1 PIK3AP1 PIK3CD PLXNA3 PNKP POLB POLM PRXL2C PSMA3 PTPN4 PTPRJ RABL6 RBSN RCBTB1 RCBTB2 RHOB RNF19B RNF38 RP9 RPS15 RPS19BP1 SCAF11 SCAP SDCCAG8 SGPP1 SHISA5 SIRT6 SLC25A51 SLC37A3 SLC39A6 SLC6A9 SMIM12 SMOX SNTA1 SP100 SPART SPG21 SPOCK2 SSNA1 SSR3 STARD4 STEAP3 SUZ12 SVIP SYPL1 TBC1D13 TCF24 TEAD1 TECPR2 TFIP11 THADA THTPA TIMM8A TK1 TMEM141 TMEM143 TMEM273 TNRC6C TRAF3 TRANK1 TRIM45 TRMT112 TRPM2 TTLL4 USE1 UTP20 VPS26C WDFY3 WDR5 WDR83 WDSUB1 WWC3 WWOX XPO1 YAE1 ZFP82 ZNF100 ZNF121 ZNF263 ZNF384 ZNF426 ZNF451 ZNF471 ZNF552 ZNF555 ZNF558 ZNF565 ZNF581 ZNF691 ZNF763 ZNF776 ZNF777 ZNF799 ZNF816

Column: Table_2.xlsx-IL-10_subset_VIII-Unnamed_15
Genes (160): ALOX5AP AMDHD1 AMDHD2 ANKRD36 AP1S1 APC APOBR ARAP1 ARSA ASCL2 ASNSD1 ATF1 ATG16L1 ATL1 ATP13A2 ATP8B2 BAHCC1 BAZ2A BIRC5 C18orf54 C19orf38 C2CD3 CAMTA1 CAND2 CASS4 CASZ1 CDC42BPB CDH23 CENPV CEP135 CES4A CHD9 CHLSN CLSTN1 CNEP1R1 CNIH4 COBLL1 COPG1 CRLF3 CSDE1 CSNK1G3 CSPP1 CSTF2T CTSC DDX52 DGCR6 DGKZ DYRK2 ERGIC1 EVI5 FAM107B FAM199X FCER1G FOXJ2 FOXK1 FUCA2 GLIPR1 GLO1 GPRASP1 GTPBP1 HACL2 HASPIN HCAR3 HK2 HPF1 HSF5 IDH3B IL13RA1 IRF9 JADE3 KATNBL1 KCNJ15 KLF16 LANCL1 LIPT1 LRP11 MAP3K7CL MAPKAPK2 MBD2 MED23 MED27 MEIG1 MFHAS1 MFSD1 MGST3 MLST8 MRFAP1L1 MSL1 NAPA NCOR2 NOS1AP OGG1 PCMT1 PDCD7 PDS5A PGS1 PHTF1 PIK3AP1 PNKP PPID PRXL2C PSMA3 PTPRJ RALGAPA2 RCBTB2 RHOBTB3 RNF19B RPS15 RPS19BP1 SCAP SDCCAG8 SDHB SHISA5 SIRT6 SKI SLC19A2 SLC1A4 SLC25A51 SLC37A3 SLC6A9 SMAD4 SMIM10L2A SMIM12 SOCS7 SP100 SPOCK2 SSR3 ST8SIA4 STBD1 SULF2 TATDN2 TK2 TMEM273 TPST1 TRAF3 TRANK1 TRIM45 TRIM47 TRPM2 TTLL4 USP51 UXS1 VPS26C WDR24 WDR44 WDR83 WWC3 ZCCHC4 ZFP82 ZKSCAN4 ZNF100 ZNF426 ZNF552 ZNF581 ZNF691 ZNF763 ZNF776 ZNF777 ZNF783 ZNF816

Column: Table_2.xlsx-LPS_subset_IX-Unnamed_14
Genes (303): ABCB8 ACBD4 ACLY ACSM3 ACTG1 ADAR ADISSP AKT1 AKT2 ANKRD54 ANKRD9 AP3S1 APBA1 APC2 APMAP ARHGAP25 ARL11 ARMC1 ARMC9 ARMCX5 ARPC5L ARRB1 ATF6B ATOX1 ATP1B3 ATP8B3 B3GAT3 BBC3 BOLA3 BRD1 BRSK2 BSG BTBD2 BUB1 C12orf75 C19orf47 C1orf162 C1orf35 C22orf39 C6orf136 CALR CARD8 CBFA2T3 CBX7 CCDC110 CCDC134 CCL28 CD302 CDC42BPG CDH2 CDK5 CDK5RAP1 CEBPA CFAP276 CFAP418 CHD1L CHD4 CHMP7 CIB2 CIP2A CIZ1 CLCF1 CLCN7 CLIC4 CLPTM1 CMTR2 CREB5 CRLF3 CSNK1A1L CSTF3 CUEDC2 CXXC1 CYRIB DAGLA DCUN1D5 DDIT4 DDX6 DEFB115 DIDO1 DIMT1 DNAJC17 DNAJC19 DNPEP DUSP4 DYNLL2 DYSF ECE1 EGR3 EP400 EPN1 ERVK3-1 ESPL1 EVI2B EXOC6B EXOSC3 FAM111A FAM50B FANCL FBXO30 FBXW5 FCGR3B FKBP2 FKBP5 FLII FOSL1 FRG2B FYB1 GABARAPL2 GMEB1 GMFB GNPTG GOLGA2 GPALPP1 GPR141 GRB7 GSE1 GSK3A GSTO1 GTF3C6 GUK1 H3C13 HCN3 HDDC2 HDGF HOOK2 HSD17B11 HYOU1 IFT25 INTS14 ITPKB JMJD4 KANSL3 KBTBD6 KCTD9 KDM5B LILRA2 LIN7A LONP1 LRRC75B LRRC8B LRWD1 LTBP2 MACROH2A1 MAN2A2 MAP3K9 MIF4GD MLF1 MRGBP MROH1 MSI2 MTIF2 MTM1 MYH9 NCOA6 NDUFS8 NFE2L1 NFIC NFKB1 NIPSNAP2 NPTX1 NR1D1 NR4A2 NSD1 NUDT18 NUP43 OR10P1 OSR1 P4HA1 PAM PARN PCMT1 PDS5A PECAM1 PEX11B PEX26 PHACTR4 PHF2 PIGF PIK3IP1 PIP4K2A PLEKHA2 PLPP5 POGZ POMGNT1 PPARA PRDM2 PRICKLE3 PRR5L PRR7 PTPDC1 PTRHD1 PTTG2 PYGL RAB11B RAB18 RAB32 RAB35 RAB3D RALGDS RANBP6 RAP1GAP2 RASGEF1B RBM43 RBSN RCBTB2 RLF RLIM RNF157 RNF19B RNF222 RNF31 RNF34 RP9 RPL14 RPL37 RPN1 RPS19 RUMY1 S100A13 S100PBP SART1 SCAP SDCCAG8 SEC22B SEC31A SEL1L SGO1 SGPL1 SIN3B SLC11A2 SLC12A4 SLC1A3 SLC25A40 SLC25A42 SLC25A45 SLC2A3 SLC30A1 SLC30A9 SLC44A2 SLC5A2 SLCO4A1 SLFN12L SMOX SNAPIN SNX12 SP140L SPART SPHK1 SRRM1 SSX2IP STK10 SYMPK SYNGR2 TAF6 TARS2 TASL TEF TEX264 THOC1 TLCD3A TMEM106B TMEM273 TMEM41B TPX2 TRAF6 TRANK1 TREML2 TRIM71 TRIT1 TRNAU1AP TRPM6 TSC22D3 TTLL4 UBE2W UMAD1 UQCR11 URGCP-MRPS24 USP15 USP32 UTP23 VMP1 VPS26C WRAP73 XBP1 XRCC6 ZBP1 ZC3H3 ZC3H8 ZCCHC7 ZER1 ZFP82 ZFPL1 ZKSCAN2 ZNF202 ZNF273 ZNF384 ZNF467 ZNF696 ZNF778 ZNF791 ZNF813 ZNF816 ZNF821

Column: Table_2.xlsx-LPS_subset_IX-Unnamed_15
Genes (271): ACBD4 ACLY ACOT4 ACP3 ADAR ADGRE3 ADGRG3 ADORA3 AGTRAP AHCYL1 AK3 AKAP7 AKIRIN1 AKT1 ANKRD13D ANKRD54 APC2 APMAP APPL1 ARL11 ARMC1 ARMCX5 ARPC5L ATG14 ATG2A ATOX1 ATP8B3 ATXN10 B3GAT3 BBC3 BOLA3 BRD1 BSG BTG2 C1orf35 C22orf39 CARS2 CBFA2T3 CBX7 CCL4L2 CCNH CD302 CD44 CELF2 CLCF1 CLIC4 CLPP CLPTM1L CNOT11 COG3 COX7C CREB5 CRLF3 CSPP1 CSTF3 CUL5 DAGLB DBT DCUN1D5 DEFB115 DIDO1 DNAJB2 DUSP2 ECE1 EGLN1 EIF3G EP400 ERCC4 EVI2B EXOC6B F11R F5 FANCL FBXO30 FBXW5 FCER1G FCGR3B FGL2 FKBP5 FLII FOSL1 GABARAPL2 GADD45B GAS7 GBP1 GCH1 GGT1 GLO1 GLTPD2 GMEB1 GMFB GOLGA2 GPR141 GSR GSTO1 GTPBP8 GUK1 HACD4 HAL HDDC2 HDGF HK2 HSD17B11 IFIT3 IL17RA IL1B IPCEF1 ITGA4 ITPKB JAG1 JPT1 KAZN KCNJ15 KCTD9 KDM5B KL KLHL8 LDAH LILRA5 LIN7A LIPT2 LMBR1L MACROH2A1 MAML2 MAN2A2 MAP10 MAST3 MED27 MFHAS1 MFSD2A MPEG1 MROH1 MRPL38 MSI2 MTM1 MVB12B NAA16 NCOA6 NDUFAF6 NFIC NFKB1 NFKBIE NIPSNAP2 NLRX1 NME6 NR1D1 NT5C3A NUDT15 NUDT18 NUP43 OSR1 OXER1 P4HA1 PARN PCCB PCMT1 PDS5A PECAM1 PHACTR4 PIK3IP1 PIP4P1 PKDREJ PKN1 PKN3 PLEKHA2 PLEKHM2 PLEKHM3 PLXDC2 POGZ PPID PPM1H PPP1R12B PPP1R15A PPP2R5C PPT1 PRDM2 PRMT6 PROS1 PRR5L PRR7 PTGER2 PTPDC1 PTRHD1 PTTG2 PYGL RAB18 RAB3D RALGAPA2 RAP1GAP2 RARA RASA3 RASGEF1B RASSF2 RBM14 RBM43 RCBTB2 RHOBTB3 RLF RLIM RNF19B RNPEPL1 RPL37 RPLP1 RPRD1A RRAGD RSRP1 RUNX3 S100PBP SCAP SDCCAG8 SDHB SEC22B SEL1L SELL SGPL1 SIGLEC9 SIK2 SIN3B SIRPB1 SIRT4 SLC18B1 SLC25A40 SLC25A42 SLC2A3 SLC5A2 SLC7A8 SPHK1 SSC5D STK10 SYN1 SYNGR2 TANC2 TBC1D1 TCEAL1 TCF24 TELO2 TENT2 TEX264 TFG THEMIS2 TICAM1 TMEM106B TMEM248 TMEM273 TNFAIP6 TNFSF10 TNIP1 TRAF6 TRANK1 TRIM65 TTLL4 URGCP-MRPS24 USP15 USP32 UTP23 VMP1 VPS26C VPS37B VSIG10L WIPI2 WRAP73 ZC3H3 ZFP82 ZNF273 ZNF276 ZNF467 ZNF554 ZNF747 ZNF782 ZNF816 ZNG1B

Column: Table_2.xlsx-TNF_subset_X-Unnamed_13; Table_2.xlsx-TNF_subset_X-Unnamed_14
Genes (41): ARHGAP18 BABAM2 C6orf136 CBX7 CCDC159 CELF2 CEP43 CTSS DDR1 EEIG1 ELF1 EVI2A EVI2B FBXW5 FGL2 FHIP2A GPX3 HIVEP1 IL1R2 JAML KDM4A LAMP3 MNDA NFKB2 NFKBIE NR2F6 NUDT18 OR10P1 PAX3 PFDN4 PTGER2 RELB RELL1 RNF13 RP9 SEC14L1 STK10 STX4 TRMT61B VPS37D ZSCAN12

Column: Table_2.xlsx-Perodontitis_subset_VIII-Unnamed_14
Genes (223): ACTB ADAP1 ADNP2 ADRB2 ALKBH8 ANTKMT APBA1 ARHGEF12 ARHGEF7 ATP13A1 ATP2C2 BASP1 BNIP3 BRD1 BRI3BP BRSK2 C11orf91 C21orf91 CAMSAP2 CAMTA1 CBX6 CCDC57 CCNYL1 CDC7 CEP170 CKB CLCF1 COX20 CPAMD8 CRACDL CSF3R CYB561 CYC1 DALRD3 DARS1 DARS2 DCBLD1 DCTD DENND4C DGCR6L DIS3L DNAJC17 DOT1L DPEP2 DTL DYNLT4 DYRK2 E2F7 EEF1A1 EEF2K EFCAB13 EIF3H EIF4E EPB41L2 EXO5 FAM107B FAM20C FAM228B FANK1 FAR1 FARS2 FBXL5 FBXO6 FBXO7 FHIP2A FNBP1 FOS FPR2 FUBP3 G6PD GDAP2 GNB5 GOLM1 GOSR2 GPATCH8 GPBP1 GPR137C GSE1 GSTP1 H2AZ1 HECTD2 HELZ HIRIP3 HK2 HNRNPDL HSF1 HSPA6 IBTK IFRD1 INO80B INPP5E INTS6 IPMK IPO11 ITGB1 KCNAB2 KCNJ2 KEAP1 KIAA0825 KLF2 KLHL17 L3HYPDH LBR LEP LFNG LITAF LMLN LOC102724594 LY75 MASTL MCM4 MERTK MGAT1 MIDN MMEL1 MRPS2 MSL3 MTIF3 MTO1 MXI1 MYADM NAA15 NANP NDUFAF6 NFE2 NIPAL2 NSMF NT5DC3 NXF1 NXT2 OPTN OXT PCCA PET117 PEX2 PFKFB3 PHB2 PIK3IP1 PLAUR PLPP1 PNISR PNRC1 POLR2F PPDPF PPP3CA PRDX1 PRKCB PROS1 PSMC6 PTP4A3 RAB31 RACK1 RBBP7 RBM26 RECQL RGS12 ROPN1L RPL30 RPL41 RPLP2 RPP30 RPS13 RTN4 SASS6 SDC2 SDCBP SDHA SEPTIN10 SHISAL2A SIRPA SLC17A5 SLC25A28 SLC35D1 SMAD5 SMPDL3A SND1 SNX33 SQSTM1 SREBF1 SRP72 SS18L2 STAT1 STEAP3 STOM SULF2 SYNCRIP TBC1D1 TBC1D24 TBC1D3B TFAP2E TIMM29 TLK2 TMCO4 TMEM35B TMEM64 TNFAIP8 TNFRSF14 TPM1 TRA2B TRAPPC13 TRDMT1 TRMT10C TRPM6 TST UBE2D3 UBE3A USP15 UTP23 VCL VMA22 VPS26C WDR19 YAE1 YTHDF1 ZBED11 ZBTB46 ZDHHC17 ZFP36L2 ZHX3 ZMYM4 ZNF397 ZNF528 ZNF768

Column: Table_2.xlsx-Perodontitis_subset_VIII-Unnamed_15
Genes (180): ACSF3 ACSL1 ACTB ADAP1 ADM ADNP2 ADO AHR ANTKMT ARHGAP25 ATP2C2 BAMBI BAZ2A BCL6 BICD2 BNIP3 BRD1 BRI3BP C21orf91 CAMSAP2 CAMTA1 CAPN2 CD48 CD93 CDC34 CHST2 CKB CLCF1 CLSTN1 CNTLN COP1 COX20 CRACDL CREB5 CSF3R CTSD CYP7B1 CYYR1 DALRD3 DCBLD1 DENND4C DENND5A DGCR6 DIS3L DOK4 DOT1L DUSP6 DYRK2 EEF1A1 EFCAB13 EPB41L2 FAM107B FAM117B FANK1 FAR1 FBXO6 FHIP2A FNBP1 FOS FUBP3 G6PD GCA GOLM1 GPATCH8 GPR137C GRK3 GSTP1 H3-3B HK2 HSPA6 IL18RAP IPO11 ITGAV JUND KCNAB2 KCTD3 KDM1A KIAA0825 KLF2 KLHL11 KLHL17 L3HYPDH LAPTM5 LFNG LMNB1 LOC102724594 LTA4H LY75 LYL1 MAN2A1 MAP3K4 MAPK14 MARCKS MBD2 MFNG MIDN MKNK2 MMEL1 MPEG1 MSL3 MTIF3 MTX2 MXI1 MYADM MYC NAF1 NFE2 NIPAL2 NLRP1 NRIP1 NXT2 OTUD3 OXT PCF11 PDGFC PDXDC1 PFKFB3 PIK3IP1 PLAUR PNRC1 PPM1F PPP3CC PRDX1 PRKCB PSMC6 PTP4A3 PVALEF PXDC1 RAB31 RAF1 RASSF2 RBBP7 RIPOR2 RNF213 RNPEPL1 RPL41 RPP30 RPS13 RPS9 SDC2 SDCBP SEPTIN10 SETX SLC15A3 SLC35D1 SLC41A2 SMAD3 SMAD5 SMPDL3A SQSTM1 SREBF1 SS18L2 SSH2 STAT1 STEAP3 STK17A STOM SULF2 TANK TBC1D1 TFAP2E TGOLN2 TMEM220 TMEM35B TRA2B TRAF3IP3 TRDMT1 UTP23 VAV1 VCL WDR19 WDTC1 YTHDF1 ZBED11 ZBTB40 ZBTB46 ZHX3 ZMYM4 ZNF718 ZNF90

Column: Table_2.xlsx-Sepsis_subset_IX-Unnamed_15
Genes (25): ABR ABTB3 AJAP1 CD177 CD48 CSF1R EVA1B GCA GTF2IRD2 HSH2D IL18RAP KY MAPK14 MCEMP1 MPPE1 NLRP1 PRCP RFTN1 SEC14L1 SLC45A4 SQSTM1 SULF2 VSTM1 ZMIZ1 ZNF257

Column: Table_2.xlsx-NMOSD_subset_X-Unnamed_14
Genes (555): AAGAB ABCA1 ABHD12B ABLIM1 ACAD11 ACSL5 ACSM6 ADAM9 ADCK1 ADCY3 ADGRE3 ADGRF3 ADI1 AEN AGPAT5 AK4 AKTIP ALAD ALDH3A2 ALDH9A1 AMER1 ANAPC1 ANGEL1 ANKRD13C ANO6 ANXA6 AP3B1 AP3D1 AP4B1 APBB1IP APC ARAP3 ARHGAP24 ARHGAP4 ARHGEF3 ARID3A ARL14EP ARL16 ARL5B ARL6 ARMC10 ARMC9 ARSK ASAP2 ASAP3 ASNS ATP5MF ATXN3 BAP1 BAZ2B BCAR1 BCL11B BCOR BEND3 BEND6 BMAL2 BMS1 BMX BOLA3 BRSK2 BSPRY BST2 BTBD19 BTBD3 BTBD6 BTBD9 BTD C2orf81 C5orf22 C5orf24 CA4 CABYR CACNB3 CACYBP CAMSAP2 CAPRIN2 CASP3 CASP8 CASR CBL CBX7 CCDC62 CCNB1IP1 CCNG2 CCNJ CCNT1 CCSER1 CCT4 CDC14B CDC37 CDH2 CDH22 CDH23 CDK1 CDK11A CELSR3 CENPF CENPH CFAP298 CFAP36 CFAP53 CGN CHAC1 CHAC2 CHD1L CHD6 CHMP4C CHORDC1 CHRM4 CIPC CKB CLNS1A CNPY1 COG2 COL23A1 CORO1C CORO2B COTL1 COX20 CPT1A CRYZL2P-SEC16B CSRP2 CTBP2 CTDSP2 CYTH1 DAGLA DCT DCTN5 DDX11 DDX18 DDX31 DDX5 DDX52 DEDD2 DENND2C DENND4A DEPDC1 DEPDC1B DGKD DGKZ DHCR24 DHTKD1 DHX35 DIAPH3 DNAJB12 DNAJC25 DNAJC7 DNAL1 DNTTIP2 DOP1B DPY19L4 DR1 DRD4 DTNBP1 DUSP10 DUSP11 DUSP3 DYNC2H1 DYNLT3 DYRK1A EEF1AKMT1 EFR3B EFTUD2 EGR1 EGR2 EIF4EBP1 ELF4 ELK1 ELK3 ENTPD1 EPC1 ERLIN1 FAM161A FAM78A FAN1 FANCA FBXL19 FBXO31 FDFT1 FGF1 FGR FHAD1 FKBP2 FKBP5 FKTN FLT3 FMO5 FOSL1 FOXJ3 FOXK2 FOXO3 FRG1 GALT GAP43 GEMIN2 GET4 GFM1 GIGYF1 GLOD4 GMPS GON7 GPAA1 GPAM GPR155 GPRIN3 GRHL3 GSK3A GSN GTF2H1 GTF2H3 GUK1 H2BC12 H3C11 H4C11 HADHA HAUS1 HCRT HDHD2 HELZ HES1 HMG20B HMGB2 HMOX2 HOXA9 HOXB7 HPRT1 HS6ST1 HSF2 HSPA6 HYCC2 IARS1 IBTK ICA1L IFT38 IFT57 IGF2BP2 INKA1 IPO7 ITGB2 ITPRIPL1 KANTR KCNAB2 KCNMB3 KCNQ4 KCNQ5 KDM2B KHDC1 KIAA0232 KIF6 KLF9 KLHDC4 KMT2A KRABD4 LACC1 LAMP3 LASP1 LCA5 LEPROTL1 LIPT1 LMX1B LRP8 LRRC37A LRRC46 LRRCC1 LRRFIP1 LSM14A LURAP1 LYL1 MAGEF1 MAGEH1 MAP3K20 MAPKAPK3 MCMDC2 MDH1 MED30 MELTF METTL26 METTL2A MFF MGAM MGME1 MNDA MPV17L2 MRPL58 MRPS16 MRPS22 MSL3 MTA1 MTCL2 MTHFD1 MVB12B MYB MYBL2 MYC MYO6 N4BP2L1 NAA20 NAGA NANP NAP1L1 NAPEPLD NBPF1 NBPF3 NCOA4 NCOR2 NCR3LG1 NDEL1 NEGR1 NELFB NETO2 NFIA NFYB NLRC5 NPC1 NR3C1 NR3C2 NRN1 NRXN1 NTNG2 NUDCD2 NUDT6 NUFIP1 NUP37 NUP98 OSBPL3 OTX1 PAAF1 PBDC1 PCNA PDE4D PDHA1 PDK1 PEAK1 PEF1 PES1 PEX39 PHACTR1 PHACTR4 PIGK PIK3C2B PIK3CD PIK3R3 PITPNA PLK1 PLOD1 PLPP1 PLXNA1 PNPLA6 POGLUT3 POLL POLR3F PPIAL4C PPM1L PPP4R1 PRDM11 PREP PRKAR1A PRKCQ PROCA1 PROS1 PRRC2A PRSS12 PRXL2A PRXL2B PSIP1 PSMA3 PSMB1 PTAR1 PTGR1 PTGR3 PTP4A2 PTPDC1 RAB23 RAB3C RAP1GDS1 RASA1 RASGRP3 RBBP9 RBM42 RELL2 REXO5 RGCC RGPD1 RIC8B RNF141 RNF182 RNF216 RPAP1 RPL21 RPLP2 RPS21 RPS27L RRM2B RSAD1 RSBN1 RSRC2 RUNDC3B SAMM50 SAMSN1 SAR1B SBNO2 SCAMP3 SCOC SCP2 SDHAF4 SEC61A2 SELENOK SEMA4F SEPHS1 SEPSECS SEPTIN8 SERINC1 SIAH1 SIDT2 SIK2 SLC16A1 SLC1A3 SLC25A27 SLC25A40 SLC2A1 SLC30A4 SLC35A1 SLC35C1 SLC35D3 SLC35F3 SLC49A3 SLC66A2 SLC8A1 SLC9A2 SLFN12L SMAD7 SMARCE1 SMC2 SMPD3 SNAPIN SNCA SNRPA SNX29 SNX4 SOAT1 SOX6 SPTSSA SQSTM1 SRGN SRSF1 SRSF11 SRSF7 ST3GAL1 STING1 STRIP2 STX18 SUPT5H SWT1 SYF2 TADA3 TBC1D1 TBCC TCF12 TCF25 TCP11L1 TDRD3 TECPR2 TEFM TFAP4 TGDS THEM4 THOC1 TIMM23B TLN1 TLR1 TMA16 TMCC3 TMEM106B TMEM147 TMEM45B TMTC3 TNFRSF14 TNIK TNKS2 TP53I13 TPM1 TRAF1 TRAF5 TRMT11 TSEN15 TSHZ1 TSNARE1 TTC21B TTL TUBA1B TUBB4A TUBGCP4 TXNRD1 UBE2J2 UCK2 ULBP1 ULBP2 USF3 USP14 USP3 USP54 VDAC3 VMA22 VPS13C VPS36 VSIG10 WAC WDR11 WDR17 WDR31 WEE1 WNT5B WRAP53 WSB1 WTAP WWOX XIRP1 XKR6 YAP1 YIPF6 YWHAZ ZBTB17 ZC3H15 ZC3H7B ZDHHC7 ZFAND2A ZFP30 ZFP64 ZFYVE21 ZNF107 ZNF154 ZNF184 ZNF197 ZNF222 ZNF273 ZNF284 ZNF354C ZNF362 ZNF518B ZNF546 ZNF620 ZNF639 ZNF682 ZNF695 ZNF697 ZNF703 ZNF709 ZNF714 ZNF777 ZNF780A ZNF783 ZNF839 ZNF841 ZSCAN10 ZSCAN31

Column: Table_2.xlsx-NMOSD_subset_X-Unnamed_15
Genes (465): ABLIM1 ACAD11 ACTR8 ADCK1 ADGRE3 ADI1 AEN AGGF1 AGO2 AKTIP ANGEL1 ANK1 ANKRD13C AP3D1 ARAP3 AREG ARHGEF3 ARID3A ARL5B ARLN ARMCX6 ARSK ATF3 ATF7IP ATOH7 ATP6V0A1 ATP6V0D1 ATXN3 ATXN7L3B B4GALNT3 BANP BAZ2B BCAS4 BCL2L12 BDP1 BEND3 BEND6 BLTP2 BMAL2 BMX BOLA3 BSPRY BTBD3 BTBD6 BTBD9 C19orf38 C2orf81 C5orf24 CA13 CAMSAP2 CAPN2 CASP8 CASR CAVIN1 CBL CBX7 CCDC32 CCDC6 CCDC62 CCM2 CCNJ CCSER1 CD300LF CDC37 CDCP1 CDH22 CELSR3 CENPF CEP128 CHAC2 CHD6 CHP1 CIPC CKB CLASP2 CLEC2B CMPK2 CNPY1 COL13A1 COMMD7 CORO1C CORO2B CORO6 COTL1 COX20 CREG2 CST7 CTBP2 CTDSP2 CYTH1 DDX18 DDX31 DDX52 DENND2C DGKD DHTKD1 DNAJB12 DNAJC25 DNTTIP2 DRD4 DTNB DTNBP1 DUSP11 DUSP3 DYNLT3 DYRK1A EEF1AKMT1 EFHD2 EFR3B EIF4EBP1 ELK3 ENTPD1 EPC1 ETV7 EVA1B EXT1 F11R FAM161A FAM78A FANCF FBP1 FBXL3 FBXO10 FBXO28 FBXO4 FBXO9 FGR FHAD1 FKBP5 FLT3 FMNL1 FOSL1 FUCA2 GALK1 GALR3 GALT GAP43 GAREM2 GAS1 GCH1 GDPD1 GET4 GLMP GMPS GPAT3 GPR155 GPRIN3 GRAMD1B GREP1 GTPBP8 GUK1 H1-0 H3C10 HEXB HMG20B HMGB2 HMOX2 HOXA5 HOXA9 HPF1 HPRT1 HRH3 HROB HSF2 HSPA6 HYCC2 ID2 IFT38 IGF2BP2 IL1R2 INTS2 IRAG2 ITGA9 ITPRIPL1 JAML KANK1 KCNAB2 KCNE1 KCNMB3 KCNQ1 KCNQ4 KCNS1 KDM2B KIAA0232 KL KLF9 KRABD4 KRTAP16-1 LASP1 LCA5 LCP1 LEPROTL1 LGALS9 LIPT1 LONRF3 LRCH1 LRP8 LRRC8D LYL1 MAGEF1 MANBA MAP3K20 MAPK8IP1 MARVELD1 MBTPS1 MCMDC2 MCTP1 MED27 MELTF METTL22 METTL2A MEX3B MNDA MON2 MPEG1 MPV17L2 MRFAP1L1 MRS2 MSL3 MSMP MTF2 MTMR6 MXD1 MYB MYC N4BP2L1 NACA NAMPT NANOS1 NAP1L1 NAV1 NBAS NCKAP1 NCOA4 NCOR2 NCR3LG1 NDEL1 NDUFC2-KCTD14 NDUFS5 NFYB NLRC5 NLRX1 NME9 NR2F1 NRBF2 NSFL1C NTNG2 NUDCD2 NUDT19 NUDT3 NUP214 NUP98 OASL OSBPL11 OXR1 PAK2 PAQR5 PARVB PBDC1 PCNA PDCD7 PDHA1 PDHB PDXDC1 PDXK PEAK1 PEX7 PGGT1B PHACTR4 PHTF2 PIGK PIK3C2B PIP5K1A PITPNA PKN3 PLOD1 PLSCR1 POGLUT3 PPP1R10 PPP2R2A PRDM11 PRKAR2B PRMT6 PSD2 PSMA3 PTAR1 PTGER2 PTGR1 PTK2B PTPDC1 PURA RAB23 RALY RAPGEF1 RASA3 RASGRP3 RBPJL RELL2 REM2 REXO1 REXO5 RFFL RGCC RHOV RINT1 RIOX1 RIT1 RNF216 RORB RPUSD2 RSAD1 RUBCN SAMSN1 SARM1 SCAMP3 SCMH1 SCP2 SCRN1 SDHAF4 SELENOS SETMAR SH3PXD2A SH3RF3 SHFL SIAH1 SIDT1 SIDT2 SIK2 SIKE1 SIX4 SLC25A24 SLC25A27 SLC25A40 SLC25A44 SLC27A2 SLC30A4 SLC35A1 SLC35D3 SLC38A1 SLC66A2 SLC8A1 SLC9A1 SLC9A2 SLK SMAP2 SMARCA5 SMIM10L2A SMNDC1 SMPD3 SNAP23 SNX4 SOAT1 SPNS2 SPON2 SPTBN1 SRPRB SRSF3 SRSF7 ST3GAL1 STEEP1 STX18 SUSD6 SYTL1 TAMM41 TANGO6 TARP TCF12 TCP11L1 TECPR2 TEFM TFAP4 THEM4 TLR1 TMA16 TMCC3 TMEM106B TMEM121B TMEM147 TMEM158 TMEM185A TMEM185B TMEM45B TMEM62 TNFAIP3 TNFAIP8 TNFRSF10C TNIK TOR4A TP53I13 TP53RK TPM1 TRABD TRAF1 TRAF5 TRIM24 TRIM27 TRIM44 TRIP11 TRMT2B TSPAN12 TSTD3P TTC22 TUBA1B TXNDC11 UBR2 UBXN2B UCK2 UNC13D USF3 USP14 USP3 USP31 VCP VPS13C VPS37B VPS41 WDR24 WNT1 WNT5B WTAP XKR8 YIPF6 YTHDC2 ZBTB17 ZBTB47 ZC3H12A ZC3H7B ZCCHC4 ZFAND2A ZFP30 ZFP36 ZFP64 ZFTA ZKSCAN3 ZNF107 ZNF140 ZNF154 ZNF17 ZNF184 ZNF23 ZNF264 ZNF273 ZNF284 ZNF354C ZNF431 ZNF518B ZNF546 ZNF670 ZNF680 ZNF682 ZNF695 ZNF709 ZNF714 ZNF718 ZNF724 ZNF737 ZNF738 ZNF777 ZNF780A ZNF814 ZNF839 ZNF841 ZNF862 ZNF91 ZSCAN31

Column: Table_5.docx-0-Gene
Caption: cDNA was amplified in the presence of specific primers (RefSeq accession numbers provided in **Table S5 in Supplementary Material**)  The list of all tested mRNA for genes associated with activation of neutrophils via NF-κB. Data are presented as the relative fold differences to n.s. neutrophils. ‘H3K4me3 TSS regions’ column presents genes that are positioned by H3K4me3. Total count readings ≥10, within the first intron, were set as the detection limit  Click here for additional data file
Genes (123): ADM AGT AKT1 ALDH3A2 ATF1 BCL10 BCL2L1 BCL3 BIRC2 BIRC3 C3 CARD11 CASP1 CASP8 CCND1 CCR5 CD27 CD40 CD69 CD80 CD83 CDKN1A CFB CFLAR CSF1 CSF2 CSF2RB CSF3 EGFR EGR1 EGR2 ELK1 F2R F3 F8 FADD FAS FASLG FOS GADD45B HMOX1 ICAM1 IFNA1 IFNB1 IFNG IKBKE IL10 IL12B IL15 IL1A IL1B IL1R1 IL1R2 IL1RN IL2 IL2RA IL4 IL6 INS IRAK1 IRAK2 IRF1 JUN LTA LTB LTBR MALT1 MAP2K6 MAP3K1 MMP9 MYC MYD88 NCOA3 NFKB1 NFKB2 NFKBIA NFKBIB NFKBIE NOD1 NQO1 NR4A2 PDGFB PLAU PSIP1 PTGS2 RAF1 REL RELA RELB RHOA RIPK1 SELE SELP SNAP25 SOD2 STAT1 STAT3 STAT5B TBK1 TICAM1 TICAM2 TIMP1 TLR1 TLR2 TLR3 TLR4 TLR6 TLR9 TNF TNFAIP3 TNFRSF10A TNFRSF10B TNFRSF1A TNFRSF1B TNFSF10 TNFSF14 TP53 TRADD TRAF2 TRAF3 TRAF6 VCAM1 XIAP
